Paper: PMC10045368
Source: Rummagene, which extracts columns of genes from supplementary tables. Genes are given as human symbols even where the study used another organism, and not in the table's order.

Column: biomedicines-11-00801.nxml--Ensembl_Gene_ID
Caption: formations and renal cell carcinoma development. The list of included genes is presented in **Table 3**  Validated miRNA-146a and miRNA-126 target genes included in enrichment analysisENSG00000064012ENSG00000121858ENSG00000120889ENSG00000078902ENSG00000110321ENSG00000168040ENSG00000161960ENSG00000184216
Genes (8): TOLLIP, CASP8, EIF4G2, FADD, EIF4A1, TNFRSF10B, IRAK1, TNFSF10
